Paper: PMC12373767
Gene lists read by software from the paper's tables and supplementary files (Rummagene). Names were converted to human gene symbols, whatever the organism studied; row order is not kept.

Column: 41467_2025_63197_MOESM1_ESM.pdf-4-IL-1α_IL-1F1
Genes (5): IL6, IL5, IL2, IL3, IL4
